Paper: PMC11550984
Gene lists read by software from the paper's tables and supplementary files (Rummagene). Names were converted to human gene symbols, whatever the organism studied; row order is not kept.

Column: DataSheet2.xlsx-TABLE_S1-Unnamed_1
Genes (728): ABCA1, ABCB1, ABCC2, ABCE1, ACKR1, ACTA2, ACVR1, ACVRL1, ADAM8, ADAMDEC1, ADAMTS1, ADGRL4, ADORA2A, AGER, AGR2, AGR3, AGT, AHR, AICDA, AIM2, AIRE, AKR1C3, ALAS1, ALDH3A2, ALOX15, ALOX5, ANKRD1, ANKRD22, ANXA1, AOAH, APOE, APOL1, APOL2, APOLD1, AQP1, AQP2, AREG, ARG1, ARG2, ARHGDIB, ARRB2, ASB15, ATF3, ATM, ATXN3, AXL, B2M, B3GAT1, BASP1, BATF, BATF3, BAX, BCL2, BCL2A1, BCL2L1, BCL2L11, BCL3, BCL6, BDNF, BIRC3, BLK, BLNK, BMP2, BMP4, BMP6, BMP7, BMPER, BMPR1A, BMPR1B, BRWD1, BST2, BTG2, BTK, BTLA, C1QA, C1QB, C1S, C3, C3AR1, C5, C5AR1, C9, CALHM6, CARD16, CARD8, CASP1, CASP3, CASP4, CASP8, CAV1, CCL13, CCL15, CCL18, CCL19, CCL2, CCL20, CCL21, CCL22, CCL4, CCL5, CCR1, CCR10, CCR2, CCR3, CCR4, CCR5, CCR6, CCR7, CD14, CD160, CD163, CD19, CD1D, CD2, CD207, CD209, CD22, CD24, CD244, CD247, CD27, CD274, CD276, CD28, CD34, CD38, CD3D, CD3E, CD3G, CD4, CD40, CD40LG, CD44, CD46, CD47, CD48, CD5, CD55, CD58, CD59, CD6, CD68, CD69, CD7, CD70, CD72, CD74, CD79A, CD80, CD81, CD82, CD83, CD84, CD86, CD8A, CD8B, CD96, CDH13, CDH5, CDKN1A, CEACAM3, CETP, CFB, CFH, CFI, CFLAR, CGAS, CH25H, CHCHD10, CHUK, CIITA, CITED4, CLEC4C, CMKLR1, COL13A1, COL1A1, COL3A1, COL4A1, COL4A3, COL4A4, COL4A5, CPA3, CR1, CRHBP, CRIP2, CRP, CSF1, CSF2, CSF2RB, CSF3, CSF3R, CTLA4, CTNNB1, CTSL, CTSS, CTSW, CX3CL1, CX3CR1, CXCL10, CXCL11, CXCL12, CXCL13, CXCL14, CXCL16, CXCL2, CXCL5, CXCL8, CXCL9, CXCR3, CXCR4, CXCR5, CXCR6, DCAF12, DDX50, DEFB1, DENND2B, DNMT1, DNMT3A, DUSP2, EBI3, ECSCR, EDA, EEF1A1, EGFR, EGR1, EHD3, EMP3, ENG, EOMES, EPAS1, EPO, ERG, ERRFI1, EVA1C, EZH2, F3, FABP1, FADD, FAS, FASLG, FCAR, FCER1A, FCER1G, FCGR1A, FCGR2A, FCGR2B, FCRL2, FGD2, FGFBP2, FJX1, FKBP1A, FLT3, FN1, FOS, FOSL1, FOXO1, FOXP3, FPR1, FYN, GAPDH, GATA3, GBP1, GBP2, GBP4, GBP5, GDF15, GEMIN7, GIMAP5, GNG11, GNLY, GZMA, GZMB, GZMH, GZMK, HAVCR1, HAVCR2, HDAC3, HDAC6, HDC, HEG1, HFE, HIF1A, HK2, HLA-A, HLA-B, HLA-C, HLA-DMA, HLA-DMB, HLA-DPA1, HLA-DPB1, HLA-DQA1, HLA-DQB1, HLA-DRA, HLA-DRB1, HLA-DRB3, HLA-E, HLA-F, HLA-G, HMGB1, HNF1A, HPRT1, HSD11B1, HSP90AA1, HSPA12B, HYAL1, HYAL2, ICAM1, ICAM2, ICOS, ICOSLG, IDO1, IER5, IFI27, IFI30, IFI44, IFI6, IFIT1, IFITM1, IFITM2, IFITM3, IFNA1, IFNAR1, IFNAR2, IFNG, IFNGR1, IFNGR2, IGF1, IGF1R, IGF2R, IGFBP1, IGFL1, IKBKB, IKBKG, IKZF1, IKZF2, IL10, IL10RA, IL10RB, IL12A, IL12B, IL12RB1, IL12RB2, IL13, IL15, IL16, IL17A, IL17F, IL17RA, IL17RB, IL17RC, IL18, IL18BP, IL18RAP, IL1A, IL1B, IL1R1, IL1R2, IL1RAP, IL1RN, IL2, IL21, IL21R, IL22, IL23A, IL23R, IL27, IL27RA, IL2RA, IL2RB, IL2RG, IL33, IL33R, IL4, IL4R, IL5, IL6, IL6R, IL6ST, IL7, IL7R, IMPDH1, IMPDH2, INHBC, INPP5D, IRF1, IRF4, IRF6, IRF7, IRF8, IRS1, ISG15, ISG20, ITGA4, ITGAM, ITGAX, ITGB2, ITGB6, JAK1, JAK2, JAK3, JUN, KDR, KIR3DL1, KIR3DL2, KIT, KITLG, KLF2, KLF4, KLHL13, KLRB1, KLRC1, KLRD1, KLRF1, KLRG1, KLRK1, KRT19, KRT8, LAG3, LAIR1, LAMP1, LAP3, LAYN, LCK, LCN2, LCP2, LDLR, LEF1, LGALS3, LHX6, LIF, LILRB1, LILRB2, LILRB4, LOX, LRP2, LRRC32, LST1, LTA, LTB, LTBR, LTF, LY96, LYVE1, MAF, MALL, MAP3K1, MAPK11, MAPK12, MAPK13, MAPK14, MAPK3, MAPK8, MASP1, MASP2, MBP, MCAM, MCM6, MEF2C, MEGF11, MEOX1, MERTK, MET, MICA, MICB, MIF, MME, MMP12, MMP14, MMP9, MMRN2, MPIG6B, MRC1, MS4A1, MS4A2, MS4A4A, MS4A6A, MS4A7, MT1A, MT2A, MTOR, MUC1, MX1, MX2, MYB, MYBL1, MYC, MYD88, MYL9, MYOM2, NCAM1, NCR1, NFAM1, NFATC1, NFATC2, NFIL3, NFKB1, NFKB2, NFKBIA, NFKBIZ, NKG7, NLRC5, NLRP3, NNMT, NOD1, NOD2, NOS2, NOS3, NOTCH1, NOTCH2, NOX4, NPDC1, NPHS1, NPHS2, NPPA, NPPB, NR4A1, OASL, OR2I1, OSMR, P2RX4, PADI4, PALMD, PAX5, PDCD1, PDCD1LG2, PDGFA, PDGFRB, PDPN, PECAM1, PF4, PHEX, PIK3CD, PIK3CG, PIN1, PLA1A, PLAAT4, PLAT, PLAU, PLAUR, PLK2, PNOC, POU2AF1, PPBP, PPM1F, PPP3CA, PRDM1, PRF1, PROX1, PSEN1, PSMB10, PSMB8, PSMB9, PSME1, PSME2, PSTPIP1, PTGER4, PTGS2, PTPN2, PTPN22, PTPN6, PTPN7, PTPRC, PTPRO, PTX3, PVR, RAB40C, RAF1, RAG2, RAMP3, RAPGEF5, RARRES1, RASIP1, RASSF9, REL, RELA, RELB, RGN, RGS5, RHOJ, RHOU, RNF149, ROBO4, RORA, RORC, RPL19, RPS6, RPS6KB1, RTN4, RUNX1, RXRA, S100A12, S100A8, S100A9, S100B, S1PR1, SAMHD1, SCGB1A1, SDC1, SELE, SELL, SELP, SELPLG, SEMA7A, SERINC5, SERPINA3, SERPINE1, SERPING1, SERTAD1, SFTPA2, SFTPB, SFTPC, SFTPD, SH2D1A, SH2D1B, SHROOM3, SIGIRR, SIGLEC5, SIRPG, SKI, SLA, SLAMF6, SLAMF7, SLAMF8, SLC11A1, SLC12A3, SLC19A3, SLC22A2, SLC25A15, SLC4A1, SLPI, SMAD2, SMAD3, SMAD4, SMAD5, SMARCA4, SOCS1, SOCS3, SOD2, SOST, SOX7, SP100, SP140, SPIB, SPRY4, SRC, ST8SIA4, STAT1, STAT3, STAT4, STAT5A, STAT5B, STAT6, SYK, TANK, TAP1, TAP2, TAPBP, TBK1, TBX21, TCF7, TCL1A, TEK, TFF3, TFRC, TGFB1, TGFB2, TGFBI, TGFBR1, TGFBR2, TGIF1, THBD, THBS1, THEMIS, TIGIT, TIMP1, TIPARP, TLR2, TLR3, TLR4, TLR5, TLR7, TLR8, TLR9, TM4SF1, TM4SF18, TMEM178A, TNC, TNF, TNFAIP3, TNFAIP6, TNFRSF14, TNFRSF17, TNFRSF18, TNFRSF1A, TNFRSF1B, TNFRSF4, TNFRSF9, TNFSF10, TNFSF14, TNFSF18, TNFSF4, TNFSF8, TNFSF9, TOX2, TP53, TPMT, TRAF4, TRAF6, TRAT1, TRDN, TREM1, TRIB1, TRIM22, TYK2, UMOD, VCAM1, VCAN, VEGFA, VEGFC, VMP1, VSIR, VWF, WARS1, WNT9A, XAF1, XBP1, ZAP70, ZEB1

Column: DataSheet2.xlsx-TABLE_S1-Unnamed_2; DataSheet2.xlsx-TABLE_S7-TABLE_S7_Normalized_gene_expression_counts_across_the_samples
Genes (738): ABCA1, ABCB1, ABCC2, ABCE1, ACKR1, ACTA2, ACVR1, ACVRL1, ADAM8, ADAMDEC1, ADAMTS1, ADGRL4, ADORA2A, AGER, AGR2, AGR3, AGT, AHR, AICDA, AIM2, AIRE, AKR1C3, ALAS1, ALDH3A2, ALOX15, ALOX5, ANKRD1, ANKRD22, ANXA1, AOAH, APOE, APOL1, APOL2, APOLD1, AQP1, AQP2, AREG, ARG1, ARG2, ARHGDIB, ARRB2, ASB15, ATF3, ATM, ATXN3, AXL, B2M, B3GAT1, BASP1, BATF, BATF3, BAX, BCL2, BCL2A1, BCL2L1, BCL2L11, BCL3, BCL6, BDNF, BIRC3, BLK, BLNK, BMP2, BMP4, BMP6, BMP7, BMPER, BMPR1A, BMPR1B, BRWD1, BST2, BTG2, BTK, BTLA, C1QA, C1QB, C1S, C3, C3AR1, C5, C5AR1, C9, CALHM6, CARD16, CARD8, CASP1, CASP3, CASP4, CASP8, CAV1, CCL13, CCL15, CCL18, CCL19, CCL2, CCL20, CCL21, CCL22, CCL3, CCL4L2, CCL5, CCR1, CCR10, CCR2, CCR3, CCR4, CCR5, CCR6, CCR7, CD14, CD160, CD163, CD19, CD1D, CD2, CD207, CD209, CD22, CD24, CD244, CD247, CD27, CD274, CD276, CD28, CD34, CD38, CD3D, CD3E, CD3G, CD4, CD40, CD40LG, CD44, CD46, CD47, CD48, CD5, CD55, CD58, CD59, CD6, CD68, CD69, CD7, CD70, CD72, CD74, CD79A, CD80, CD81, CD82, CD83, CD84, CD86, CD8A, CD8B, CD96, CDH13, CDH5, CDKN1A, CEACAM3, CETP, CFB, CFH, CFI, CFLAR, CGAS, CH25H, CHCHD10, CHUK, CIITA, CITED4, CLEC4C, CMKLR1, COL13A1, COL1A1, COL3A1, COL4A1, COL4A3, COL4A4, COL4A5, CPA3, CR1, CRHBP, CRIP2, CRP, CSF1, CSF2, CSF2RB, CSF3, CSF3R, CTLA4, CTNNB1, CTSL, CTSS, CTSW, CX3CL1, CX3CR1, CXCL1, CXCL10, CXCL11, CXCL12, CXCL13, CXCL14, CXCL16, CXCL2, CXCL5, CXCL8, CXCL9, CXCR3, CXCR4, CXCR5, CXCR6, DCAF12, DDX50, DEFB1, DENND2B, DNMT1, DNMT3A, DUSP2, EBI3, ECSCR, EDA, EEF1A1, EGFR, EGR1, EHD3, EMP3, ENG, EOMES, EPAS1, EPO, ERG, ERRFI1, EVA1C, EZH2, F3, FABP1, FADD, FAS, FASLG, FCAR, FCER1A, FCER1G, FCGR1A, FCGR2A, FCGR2B, FCGR3B, FCRL2, FGD2, FGFBP2, FJX1, FKBP1A, FLT3, FN1, FOS, FOSL1, FOXO1, FOXP3, FPR1, FYN, GAPDH, GATA3, GBP1, GBP2, GBP4, GBP5, GDF15, GEMIN7, GIMAP5, GNG11, GNLY, GZMA, GZMB, GZMH, GZMK, HAVCR1, HAVCR2, HDAC3, HDAC6, HDC, HEG1, HFE, HIF1A, HK2, HLA-A, HLA-B, HLA-C, HLA-DMA, HLA-DMB, HLA-DPA1, HLA-DPB1, HLA-DQA1, HLA-DQB1, HLA-DRA, HLA-DRB1, HLA-DRB3, HLA-E, HLA-F, HLA-G, HMGB1, HNF1A, HPRT1, HSD11B1, HSP90AA1, HSPA12B, HYAL1, HYAL2, ICAM1, ICAM2, ICOS, ICOSLG, IDO1, IER5, IFI27, IFI30, IFI44, IFI6, IFIT1, IFITM1, IFITM2, IFITM3, IFNA1, IFNAR1, IFNAR2, IFNG, IFNGR1, IFNGR2, IGF1, IGF1R, IGF2R, IGFBP1, IGFL1, IKBKB, IKBKG, IKZF1, IKZF2, IL10, IL10RA, IL10RB, IL12A, IL12B, IL12RB1, IL12RB2, IL13, IL15, IL16, IL17A, IL17F, IL17RA, IL17RB, IL17RC, IL18, IL18BP, IL18RAP, IL1A, IL1B, IL1R1, IL1R2, IL1RAP, IL1RN, IL2, IL21, IL21R, IL22, IL23A, IL23R, IL27, IL27RA, IL2RA, IL2RB, IL2RG, IL33, IL33R, IL4, IL4R, IL5, IL6, IL6R, IL6ST, IL7, IL7R, IMPDH1, IMPDH2, INHBC, INPP5D, IRF1, IRF4, IRF6, IRF7, IRF8, IRS1, ISG15, ISG20, ITGA4, ITGAM, ITGAX, ITGB2, ITGB6, JAK1, JAK2, JAK3, JUN, KDR, KIR2DL1, KIR2DL3, KIR2DS1, KIR3DL1, KIR3DL2, KIR3DS1, KIT, KITLG, KLF2, KLF4, KLHL13, KLRB1, KLRC1, KLRD1, KLRF1, KLRG1, KLRK1, KRT19, KRT8, LAG3, LAIR1, LAMP1, LAP3, LAYN, LCK, LCN2, LCP2, LDLR, LEF1, LGALS3, LHX6, LIF, LILRB1, LILRB2, LILRB4, LOX, LRP2, LRRC32, LST1, LTA, LTB, LTBR, LTF, LY96, LYVE1, MAF, MALL, MAP3K1, MAPK11, MAPK12, MAPK13, MAPK14, MAPK3, MAPK8, MARCHF8, MASP1, MASP2, MBP, MCAM, MCM6, MEF2C, MEGF11, MEOX1, MERTK, MET, MICA, MICB, MIF, MME, MMP12, MMP14, MMP9, MMRN2, MPIG6B, MRC1, MS4A1, MS4A2, MS4A4A, MS4A6A, MS4A7, MT1A, MT2A, MTOR, MUC1, MX1, MX2, MYB, MYBL1, MYC, MYD88, MYL9, MYOM2, NCAM1, NCR1, NFAM1, NFATC1, NFATC2, NFIL3, NFKB1, NFKB2, NFKBIA, NFKBIZ, NKG7, NLRC5, NLRP3, NNMT, NOD1, NOD2, NOS2, NOS3, NOTCH1, NOTCH2, NOX4, NPDC1, NPHS1, NPHS2, NPPA, NPPB, NR4A1, OASL, OR2I1, OSMR, P2RX4, PADI4, PALMD, PAX5, PDCD1, PDCD1LG2, PDGFA, PDGFRB, PDPN, PECAM1, PF4, PHEX, PIK3CD, PIK3CG, PIN1, PLA1A, PLAAT4, PLAT, PLAU, PLAUR, PLK2, PNOC, POU2AF1, PPBP, PPM1F, PPP3CA, PRDM1, PRF1, PROX1, PSEN1, PSMB10, PSMB8, PSMB9, PSME1, PSME2, PSTPIP1, PTGER4, PTGS2, PTPN2, PTPN22, PTPN6, PTPN7, PTPRC, PTPRO, PTX3, PVR, RAB40C, RAF1, RAG2, RAMP3, RAPGEF5, RARRES1, RASIP1, RASSF9, REL, RELA, RELB, RGN, RGS5, RHOJ, RHOU, RNF149, ROBO4, RORA, RORC, RPL19, RPS6, RPS6KB1, RTN4, RUNX1, RXRA, S100A12, S100A8, S100A9, S100B, S1PR1, SAMHD1, SCGB1A1, SDC1, SELE, SELL, SELP, SELPLG, SEMA7A, SERINC5, SERPINA3, SERPINE1, SERPING1, SERTAD1, SFTPA2, SFTPB, SFTPC, SFTPD, SH2D1A, SH2D1B, SHROOM3, SIGIRR, SIGLEC5, SIRPG, SKI, SLA, SLAMF6, SLAMF7, SLAMF8, SLC11A1, SLC12A3, SLC19A3, SLC22A2, SLC25A15, SLC4A1, SLPI, SMAD2, SMAD3, SMAD4, SMAD5, SMARCA4, SOCS1, SOCS3, SOD2, SOST, SOX7, SP100, SP140, SPIB, SPRY4, SRC, ST8SIA4, STAT1, STAT3, STAT4, STAT5A, STAT5B, STAT6, SYK, TANK, TAP1, TAP2, TAPBP, TBK1, TBX21, TCF7, TCL1A, TEK, TFF3, TFRC, TGFB1, TGFB2, TGFBI, TGFBR1, TGFBR2, TGIF1, THBD, THBS1, THEMIS, TIGIT, TIMP1, TIPARP, TLR2, TLR3, TLR4, TLR5, TLR7, TLR8, TLR9, TM4SF1, TM4SF18, TMEM178A, TNC, TNF, TNFAIP3, TNFAIP6, TNFRSF14, TNFRSF17, TNFRSF18, TNFRSF1A, TNFRSF1B, TNFRSF4, TNFRSF9, TNFSF10, TNFSF14, TNFSF18, TNFSF4, TNFSF8, TNFSF9, TOX2, TP53, TPMT, TPSAB1, TRAF4, TRAF6, TRAT1, TRDN, TREM1, TRIB1, TRIM22, TYK2, UMOD, VCAM1, VCAN, VEGFA, VEGFC, VMP1, VSIR, VWF, WARS1, WNT9A, XAF1, XBP1, XCL1, ZAP70, ZEB1
